Paper: PMC5998130 (part 1 of 3)
Gene lists read by software from the paper's tables and supplementary files (Rummagene). Names were converted to human gene symbols, whatever the organism studied; row order is not kept.

Column: 41467_2018_4619_MOESM13_ESM.xlsx-human_clinical_samples-Gene_Name
Caption: 2191 proteins (FDR < 1%) that were quantified in all samples combined (Supplementary Data **11**)  Supplementary Data Set 11
Genes (2141): A1BG A2M AAMP AARS1 ABCB9 ABCD1 ABCD3 ABCE1 ABCF2 ABHD13 ABHD14B ABI1 ACAA1 ACAA2 ACAD9 ACADM ACADSB ACADVL ACAP2 ACAT1 ACIN1 ACLY ACO2 ACOT8 ACOT9 ACOX1 ACOX3 ACSL1 ACSL3 ACTN1 ACTN4 ACTR1A ACTR2 ACTR3 ADAM10 ADAR ADD1 ADD3 ADH1B ADH5 ADPGK AEBP1 AFAP1 AGL AGO2 AGPS AGR2 AGR3 AHCY AHCYL1 AHDC1 AHNAK AHSG AIFM1 AIMP1 AIMP2 AK1 AK2 AK3 AKAP11 AKAP8 AKAP8L AKAP9 AKR1A1 AKR7A3 ALB ALDH16A1 ALDH18A1 ALDH1A1 ALDH2 ALDH3A2 ALDH4A1 ALDH6A1 ALDH7A1 ALDH9A1 ALDOA ALG1 ALOX5 ALYREF AMBP ANGPTL2 ANK3 ANKFY1 ANXA1 ANXA11 ANXA2 ANXA3 ANXA4 ANXA5 ANXA6 ANXA7 AOC3 AP1B1 AP1G1 AP1G2 AP1M1 AP1S1 AP1S2 AP2A1 AP2A2 AP2B1 AP2M1 AP2S1 AP3B1 APC APCS APEX1 API5 APIP APMAP APOA1 APOA2 APOA4 APOB APOBEC3C APOC1 APOC3 APOD APOE APOH APOL2 APOL3 APRT AQR AR ARAP1 ARCN1 ARF4 ARF5 ARF6 ARFGAP2 ARFIP2 ARG1 ARGLU1 ARHGAP1 ARHGAP25 ARHGAP35 ARHGAP45 ARHGDIA ARHGDIB ARHGEF1 ARHGEF18 ARHGEF7 ARID1A ARL1 ARL6IP5 ARL8B ARMC8 ARMCX3 ARPC1A ARPC1B ARPC2 ARPC3 ARPC4 ARPC5 ASCC3 ASH2L ASMTL ASPDH ASPH ASPN ATAD1 ATAD3A ATIC ATL3 ATP13A1 ATP1A1 ATP2A2 ATP2A3 ATP5F1A ATP5F1B ATP5F1C ATP5IF1 ATP5ME ATP5PB ATP5PD ATP5PO ATP6V1A ATP6V1B2 ATP6V1E1 ATXN2 ATXN2L AZGP1 B2M B3GALT6 BAG1 BAG3 BAG5 BANF1 BCAM BCAP31 BCAS2 BCLAF1 BCR BGN BHLHE40 BIRC6 BLMH BLTP3A BLVRA BLVRB BMS1 BOLA2 BPNT1 BRAT1 BRCC3 BRD4 BUB3 BUD31 BYSL BZW1 BZW2 C16orf82 C1QB C1QBP C1QC C1R C1S C1orf167 C1orf35 C2CD5 C3 C3orf38 C4A C4B C4BPA C5 C6 C8A C8B C8G C9 CA12 CA2 CAD CALD1 CALML5 CALR CALU CAMK2D CAND1 CANX CAP1 CAPG CAPN1 CAPN2 CAPNS1 CAPRIN1 CAPZA1 CAPZA2 CAPZB CARD11 CARM1 CARS2 CASC3 CASK CASP14 CAST CAT CAV1 CAVIN1 CAVIN3 CBFB CBR1 CBX3 CCAR1 CCAR2 CCDC22 CCDC50 CCDC6 CCDC61 CCDC80 CCDC83 CCDC88C CCT2 CCT3 CCT4 CCT5 CCT6A CCT7 CCT8 CD14 CD163 CD2 CD44 CD5L CD81 CD99 CDC16 CDC37 CDC42 CDC42BPB CDC5L CDC73 CDH1 CDKN2AIP CDS2 CEBPB CELF1 CENPB CENPC CEP120 CEP131 CEP68 CERS2 CETN2 CFB CFH CFL1 CGN CHCHD3 CHD3 CHD4 CHERP CHID1 CHMP6 CHPF2 CHTOP CIC CIRBP CISD1 CKAP4 CLASP2 CLEC11A CLEC3A CLIC1 CLIC4 CLINT1 CLIP2 CLPP CLPX CLTA CLTB CLTC CLU CLUH CNDP2 CNN1 CNN2 CNOT1 CNOT12 CNOT3 CNP CNTROB COA3 COL10A1 COL12A1 COL14A1 COL15A1 COL18A1 COL1A1 COL1A2 COL23A1 COL2A1 COL3A1 COL6A1 COL6A2 COL6A3 COL8A1 COLGALT1 COMP COMT COPA COPB1 COPB2 COPE COPG1 COPG2 COPS2 COPS4 CORO1A CORO1B CORO1C COX4I1 COX5A COX6B1 COX6C CP CPA3 CPB1 CPB2 CPM CPNE1 CPSF1 CPSF6 CPSF7 CPT2 CPVL CPXM1 CRABP2 CRACR2B CRAT CREBBP CRIP1 CRIP2 CRLF3 CRNKL1 CROCC CROCC2 CROT CRTAP CRTC3 CRYAB CRYBG1 CS CSDE1 CSE1L CSK CSNK1A1 CSNK2A1 CSTA CSTB CSTF1 CSTF3 CTBP1 CTBP2 CTHRC1 CTNNA1 CTNNB1 CTNNBL1 CTNND1 CTSB CTSD CTSG CTTN CUL2 CUL4A CUL4B CUL5 CUX1 CWC15 CWF19L1 CYB5A CYB5B CYB5R1 CYB5R3 CYBB CYC1 CYFIP1 CYP4F11 DARS1 DAZAP1 DBNL DCAF7 DCD DCK DCLK1 DCN DCPH1 DCTN1 DCTN2 DCXR DDAH2 DDB1 DDOST DDRGK1 DDX1 DDX17 DDX18 DDX21 DDX23 DDX24 DDX39B DDX3X DDX42 DDX46 DDX5 DDX50 DDX6 DECR1 DECR2 DEF6 DERA DES DGKZ DHRS2 DHRS4 DHRS7B DHTKD1 DHX15 DHX9 DIABLO DIAPH1 DIS3 DKC1 DLD DLG5 DLST DMKN DNAAF5 DNAJA1 DNAJA2 DNAJA3 DNAJB1 DNAJB11 DNAJB6 DNAJC10 DNAJC11 DNAJC13 DNAJC3 DNAJC8 DNM2 DNPH1 DNTTIP2 DOCK10 DOP1B DPM1 DPP9 DPYSL2 DPYSL3 DRG1 DSC1 DSG1 DSG2 DSP DSTN DTX3L DUSP11 DUSP23 DVL2 DVL3 DYNC1H1 DYNC1I2 DYNC1LI1 DYNLL1 DYNLL2 DYSF EBNA1BP2 ECH1 ECHS1 ECM1 ECPAS EDC3 EDC4 EEF1D EEF1G EEF2 EFEMP1 EFEMP2 EFTUD2 EHD1 EHD2 EHD4 EHHADH EIF2B4 EIF2B5 EIF2S1 EIF2S2 EIF2S3 EIF3A EIF3B EIF3D EIF3E EIF3F EIF3H EIF3I EIF3K EIF3L EIF3M EIF4A1 EIF4A3 EIF4E EIF4G1 EIF4G2 EIF6 ELAVL1 ELP1 ELP2 EMC1 EMD EMILIN1 EMILIN2 EML2 ENO1 EP300 EPB41L2 EPB41L4A EPB41L4B EPHX1 EPHX2 EPM2AIP1 EPPK1 EPRS1 EPS15L1 EPS8L2 ERAP1 ERBB4 ERBIN ERC1 ERGIC1 ERGIC3 ERH ERLEC1 ERLIN1 ERLIN2 ERMP1 ERO1A ERP29 ERP44 ESD ESR1 ESRP1 ESRP2 ESRRA ESYT1 ESYT2 ETF1 ETFA ETFB ETHE1 ETV6 EVL EVPL EWSR1 EXOC3 EXOC4 EXOC5 EXOC7 EXOC8 EXOSC10 EXOSC2 EXOSC5 EZR F11R F13A1 F2 FABP5 FAM120A FAM91A1 FAP FARP1 FARSA FASN FAU FBL FBLN1 FBLN2 FBLN5 FBLN7 FBN1 FBN2 FBP1 FCER1G FCGBP FCGR1A FCGR3A FCGRT FDPS FDX2 FECH FERMT2 FERMT3 FES FGA FGB FGG FH FHL2 FHL3 FILIP1L FIS1 FKBP15 FKBP1A FKBP2 FKBP4 FKBP5 FLAD1 FLG FLG2 FLII FLNA FLNB FLNC FLOT1 FLOT2 FMNL1 FMO5 FMOD FMR1 FN1 FNBP1L FOXA1 FOXP1 FSBP FSCN1 FTH1 FTL FUBP1 FUBP3 FUCA1 FUS FUT8 FXR1 FXR2 FYCO1 FYTTD1 G3BP1 G3BP2 G6PD GAA GADD45GIP1 GAK GALK1 GALNT2 GALNT7 GANAB GAPDH GAPVD1 GAR1 GART GASK1B GATA3 GATAD2B GATD3 GATM GBA1 GC GCN1 GDI1 GDI2 GEMIN5 GEMIN8 GET4 GFAP GFPT1 GGT5 GIGYF2 GIMAP4 GIPC1 GIT2 GLA GLB1 GLO1 GLUD1 GLUL GLYR1 GMPPA GNA11 GNA13 GNAI2 GNAI3 GNB4 GNG12 GNL1 GNL3 GOLGA1 GOLGA2 GOLGA3 GOLGA4 GOLGA5 GOLGB1 GOPC GOSR2 GPD1L GPD2 GPHRB GPI GPKOW GPNMB GPX1 GPX4 GRAMD1A GRAMD2B GRB2 GREB1 GRHL2 GRIPAP1 GRK2 GRWD1 GSN GSPT1 GSR GSS GSTK1 GSTM3 GSTP1 GTF2I GTF3C1 GTF3C3 GTF3C5 GTPBP4 H1-0 H1-1 H1-10 H1-2 H1-3 H1-4 H1-5 H2AX H3-3A H4C1 H6PD HACD3 HACL1 HADH HADHA HADHB HAX1 HBA1 HBB HBD HCFC1 HDAC1 HDAC2 HDAC3 HDLBP HEATR1 HECTD3 HERC4 HIBCH HINT1 HIP1 HK1 HLA-DPA1 HLA-DRA HLA-DRB1 HLTF HM13 HMCN1 HMG20B HMGA1 HMGCL HMGCS2 HMGN2 HNRNPA0 HNRNPA1 HNRNPA2B1 HNRNPA3 HNRNPAB HNRNPC HNRNPD HNRNPDL HNRNPF HNRNPH1 HNRNPH2 HNRNPH3 HNRNPK HNRNPL HNRNPM HNRNPR HNRNPU HNRNPUL1 HNRNPUL2 HOOK2 HP HP1BP3 HPR HPRT1 HPX HRG HRNR HSBP1 HSD17B10 HSD17B11 HSD17B4 HSD17B8 HSDL2 HSP90AA1 HSP90AB1 HSP90B1 HSPA12B HSPA1B HSPA2 HSPA4 HSPA5 HSPA8 HSPA9 HSPB1 HSPB8 HSPBP1 HSPD1 HSPE1 HSPG2 HSPH1 HTRA1 HUWE1 HYOU1 IARS1 IARS2 IBTK IDE IDH1 IDH2 IDH3A IDH3B IDH3G IFI16 IFI35 IFIT1 IFIT3 IFT140 IGBP1 IGF2R IGFALS IGLL5 IK IKBKB IL4I1 ILF2 ILF3 ILK IMMT IMPDH1 IMPDH2 INF2 INHBA INPP4B INTS15 IPO4 IPO5 IPO7 IQGAP1 IQGAP2 IRF2BP1 IRF2BP2 IRF9 ISCU ISG15 ISLR ISOC1 ITGA6 ITGAM ITGAX ITGB1 ITGB4 ITIH1 ITIH2 ITIH3 ITIH4 ITPRID2 IVD JAKMIP1 JCHAIN JUP KANK2 KARS1 KCNT2 KCTD12 KCTD3 KDM1A KEAP1 KHDRBS1 KHSRP KIAA1217 KIDINS220 KIF16B KIF5B KIF7 KLC1 KLC4 KNG1 KPNA1 KPNA4 KPNB1 KRT1 KRT10 KRT13 KRT14 KRT15 KRT16 KRT17 KRT18 KRT19 KRT2 KRT23 KRT27 KRT36 KRT4 KRT5 KRT6A KRT6B KRT7 KRT77 KRT78 KRT8 KRT80 KRT85 KRT9 KTN1 L2HGDH L3MBTL2 LACTB LAMA5 LAMC1 LAMC2 LAMP1 LAMTOR1 LANCL1 LAP3 LARP1 LARS1 LAS1L LASP1 LCP1 LDAF1 LDHA LDHB LEMD3 LFNG LGALS1 LGALS3 LGALS3BP LGALS7 LGALS8 LGALS9 LHPP LIAT1 LIG3 LIMA1 LIMS1 LIN7C LITAF LMAN1 LMAN2 LMAN2L LMCD1 LMNA LMNB1 LMNB2 LOC102724971 LONP1 LONP2 LOXL1 LPP LRBA LRP1 LRP2 LRPAP1 LRPPRC LRRC43 LRRC47 LRRC59 LRRN1 LSM12 LSM2 LSR LTA4H LTBP2 LTF LUC7L2 LUM LUZP1 LVRN LYN LYPLA1 LYPLA2 LYPLAL1 LYRM4 LYZ LZTS2 MACF1 MACROH2A1 MACROH2A2 MAD1L1 MAGED1 MAGED2 MAGT1 MAN1A1 MAN1B1 MAN2A1 MAOB MAP1S MAP2K2 MAP4 MAP7D1 MAPK1 MAPRE1 MARK2 MAT2A MATR3 MAU2 MAVS MBOAT1 MBOAT7 MCCC1 MCCC2 MCFD2 MCM7 MCRS1 MDH1 MDH2 MDN1 ME1 ME3 MED16 METTL13 MFAP1 MFAP4 MFGE8 MFN2 MGA MGAT1 MGAT2 MGP MGST3 MIA3 MIB1 MIB2 MIDEAS MKRN2 MLEC MLF2 MLPH MLYCD MMP14 MMP19 MNDA MOGS MOSPD2 MPRIP MRC1 MRE11 MRI1 MRPL15 MRPL21 MRPL38 MRPS11 MRPS12 MRPS22 MRPS5 MRTFB MSL1 MSN MSR1 MT-CO2 MTA2 MTCH1 MTCH2 MTCL2 MTDH MTHFD1 MTIF2 MTMR9 MTOR MTREX MTX1 MUC2 MVP MX1 MX2 MXRA5 MYADM MYBBP1A MYCBP2 MYD88 MYEF2 MYH10 MYH11 MYH14 MYH9 MYL6 MYL9 MYO18A MYO1B MYO1C MYO1D MYO1E MYO1G MYO5B MYO5C MYO6 MYOF MZB1 N4BP3 NAA15 NAB1 NACC1 NAGK NAIP NAP1L1 NAP1L4 NAPA NARS1 NAT1 NAT10 NBR1 NCEH1 NCKAP1 NCKAP1L NCKIPSD NCLN NCOA2 NCOA5 NCOR1 NCOR2 NDUFA10 NDUFA12 NDUFA13 NDUFAB1 NDUFB9 NDUFS1 NDUFS2 NDUFS3 NDUFS7 NDUFS8 NDUFV1 NEDD8 NEFL NEK9 NELFB NELFE NES NFIA NFIC NFIX NFKB1 NFS1 NHEJ1 NHERF1 NHERF2 NID2 NIPSNAP1 NIPSNAP2 NKX3-1 NME3 NNT NOC2L NOC4L NONO NOP14 NOP56 NOP58 NOXA1 NPEPPS NPM1 NPRL2 NQO1 NR2F6 NRIP1 NRP1 NSF NSFL1C NT5C2 NTPCR NUCB1 NUCB2 NUCLEOLIN NUDT12 NUDT16L1 NUDT21 NUFIP2 NUMA1 NUP107 NUP153 NUP155 NUP160 NUP205 NUP210 NUP214 NUP54 NUP58 NUP62 NUP85 NUP93 NUP98 NXF1 OAS2 OAS3 OBSL1 ODR4 OGDH OGN OGT OLFML1 OLFML3 OPA1 OPLAH OPTN ORM1 OSBP OTUB1 P3H4 P4HA1 P4HB PA2G4 PABPC1 PADI2 PAFAH1B2 PAFAH1B3 PAFAH2 PAICS PAIP1 PALLD PAPSS1 PARK7 PARN PARP1 PARP10 PARP12 PARP14 PARP4 PARP9 PARVA PATZ1 PBXIP1 PC PCBP1 PCBP2 PCK2 PCM1 PCMT1 PCNA PCNT PCYOX1 PCYT2 PDCD11 PDCD6 PDCD6IP PDHA1 PDHB PDHX PDIA3 PDIA4 PDIA6 PDLIM1 PDLIM5 PDLIM7 PDP1 PDPR PDS5A PDS5B PDXDC1 PDXK PDZD11 PDZRN3 PEBP1 PECR PEF1 PELO PELP1 PEX11B PEX13 PEX19 PEX6 PFDN2 PFKL PFKM PFKP PFN1 PFN2 PGD PGK1 PGM1 PGR PHB1 PHB2 PHF5A PHGDH PHKB PHLDB1 PHPT1 PIAS3 PIBF1 PIGK PIGR PIP PKHD1L1 PKM PKP2 PKP3 PKP4 PLAA PLAT PLEC PLEKHA6 PLEKHF2 PLG PLIN3 PLOD1 PLOD3 PLP2 PLRG1 PLS3 PLTP PLXNC1 PML PNKP PNN PODN POF1B POGZ POLDIP2 POLDIP3 POLI POLR2A POLR2B POLR2E POLR2H POLR3E PON1 POR POSTN PPA2 PPFIA1 PPFIBP1 PPHLN1 PPIA PPIB PPIL2 PPL PPOX PPP1CA PPP1R12A PPP1R12C PPP1R13L PPP2R1A PPP2R2A PPP2R5D PPP6C PPP6R3 PRAF2 PRDX1 PRDX2 PRDX3 PRDX4 PRDX5 PRDX6 PREB PRELP PREX1 PRG4 PRKACA PRKAG1 PRKAR1A PRKAR2A PRKAR2B PRKCB PRKCD PRKCQ PRKCSH PRKD3 PRKDC PRKG1 PRMT1 PRMT5 PRP4K PRPF19 PRPF3 PRPF31 PRPF40A PRPF6 PRPF8 PRPS1 PRPS2 PRRC1 PRRC2A PRXL2A PSMA1 PSMA2 PSMA3 PSMA4 PSMA5 PSMA6 PSMA7 PSMB1 PSMB2 PSMB3 PSMB4 PSMB5 PSMB7 PSMB8 PSMC1 PSMC2 PSMC3 PSMC4 PSMC5 PSMC6 PSMD1 PSMD10 PSMD11 PSMD12 PSMD13 PSMD14 PSMD2 PSMD3 PSMD5 PSMD6 PSMD7 PSMD8 PSME1 PSME2 PSME3 PSPC1 PTBP1 PTBP3 PTGES3 PTGFRN PTK6 PTPN11 PTPN23 PTPRC PUM2 PWP2 PXN PYCR1 PYCR2 PYCR3 PYGB PYGL QSOX1 RAB10 RAB13 RAB14 RAB1A RAB1B RAB21 RAB2A RAB3GAP2 RAB5A RAB5B RAB5C RAB6A RAB7A RAB8B RABEP2 RACGAP1 RACK1 RAD23B RAD50 RAI14 RALA RALB RALY RAN RANBP2 RANGAP1 RAPGEF6 RARS1 RASIP1 RAVER1 RBBP4 RBBP5 RBBP7 RBM10 RBM12 RBM12B RBM14 RBM19 RBM22 RBM25 RBM3 RBM39 RBM4 RBM45 RBM47 RBM8A RBMX RBMXL1 RBPJ RBPJL RBPMS RCN1 RCN2 RDH11 RDH13 RECQL REEP5 REEP6 REL RELA RER1 RETREG3 RFC5 RFTN1 RHOB RHOG RHOT2 RIGI RIN2 RIOX1 RIPK2 RNASE7 RNF14 RNF213 RNF31 RNFT1 RNFT2 RNH1 RNPEP RO60 ROCK1 ROCK2 RPF2 RPL10 RPL10A RPL11 RPL12 RPL13 RPL13A RPL14 RPL15 RPL17 RPL18 RPL18A RPL19 RPL21 RPL22 RPL23 RPL23A RPL24 RPL26 RPL26L1 RPL27 RPL27A RPL28 RPL29 RPL3 RPL30 RPL31 RPL32 RPL34 RPL35 RPL35A RPL36 RPL37A RPL38 RPL4 RPL5 RPL6 RPL7 RPL7A RPL8 RPL9 RPLP0 RPLP1 RPN1 RPN2 RPS10 RPS11 RPS12 RPS13 RPS14 RPS15A RPS16 RPS17 RPS18 RPS19 RPS2 RPS20 RPS21 RPS23 RPS24 RPS25 RPS26 RPS27L RPS28 RPS3 RPS3A RPS4X RPS5 RPS6 RPS7 RPS8 RPS9 RPSA RRAS RRBP1 RRP12 RRP9 RSL1D1 RSU1 RTCB RTN4 RTRAF RUNX1 RUSF1 RUVBL1 RUVBL2 S100A10 S100A11 S100A13 S100A14 S100A16 S100A4 S100A6 S100A7 S100A8 S100A9 S100P SAA4 SACK1H SACM1L SAE1 SAFB SAFB2 SAMHD1 SAMM50 SAP18 SAR1A SAR1B SART1 SBF1 SBNO2 SBSN SCAI SCAMP1 SCCPDH SCP2 SCUBE2 SDF4 SDHA SDHB SEC11A SEC13 SEC14L2 SEC16A SEC22B SEC23A SEC23B SEC23IP SEC24A SEC24B SEC24C SEC24D SEC31A SEC61A1 SEC63 SELENBP1 SELENOF SEMA3C SEMG1 SERBP1 SERPINA1 SERPINA10 SERPINA3 SERPINB1 SERPINB3 SERPINB4 SERPINB6 SERPINB9 SERPIND1 SERPINF1 SERPINF2 SERPING1 SERPINH1 SET SF1 SF3A1 SF3A2 SF3A3 SF3B1 SF3B2 SF3B3 SF3B4 SF3B5 SFPQ SFRP2 SH3GL1 SH3GLB2 SH3PXD2B SHARPIN SHMT1 SHMT2 SHROOM1 SIMC1 SIN3A SIRT3 SKIC3 SKIC8 SKP1 SLC12A2 SLC25A24 SLC25A3 SLC25A5 SLC27A4 SLC35F6 SLC39A7 SLC4A1 SLFN5 SLMAP SLTM SMAD2 SMARCA2 SMARCA4 SMARCA5 SMARCC1 SMARCC2 SMARCD2 SMARCE1 SMC1A SMC3 SMCHD1 SMN1 SMU1 SMYD3 SND1 SNRNP200 SNRNP70 SNRPA SNRPA1 SNRPB2 SNRPD1 SNRPD2 SNRPD3 SNRPE SNRPF SNTB2 SNU13 SNW1 SNX1 SNX17 SNX18 SNX2 SNX27 SNX6 SNX9 SOD2 SON SORBS1 SORBS3 SORD SORL1 SPAG5 SPCS1 SPCS2 SPDEF SPECC1 SPEN SPICE1 SPP2 SPTA1 SPTAN1 SPTB SPTBN1 SQOR SQSTM1 SRBD1 SRI SRP14 SRP68 SRP9 SRPX SRPX2 SRRM1 SRRT SRSF1 SRSF10 SRSF11 SRSF2 SRSF3 SRSF4 SRSF5 SRSF6 SRSF7 SRSF9 SSBP1 SSH3 SSR1 SSR4 SSRP1 STAG1 STAT1 STAT2 STAT3 STAT5A STAT5B STAT6 STAU1 STIP1 STK10 STOM STOML2 STRAP STRBP STRIP1 STT3A STT3B STUB1 STXBP2 STXBP3 SUB1 SUCLA2 SUCLG1 SUMO1 SUMO2 SUN1 SUN2 SUPT16H SUPT5H SUSD2 SVIL SWAP70 SYMPK SYNCRIP SYNE2 SYNJ2BP SYNM SYTL5 TAF15 TAGLN TAGLN2 TALDO1 TAOK2 TAP1 TAPBP TARDBP TARS1 TARS2 TBC1D2B TBC1D4 TBC1D5 TBC1D9 TBCB TBCD TBK1 TBL1X TBL1XR1 TBL2 TBL3 TCP1 TEP1 TEX10 TF TFAM TFAP2A TFCP2 TFG TFRC TGFB1I1 TGFBI TGM2 THBS1 THBS2 THBS3 THBS4 THOC6 THRAP3 TIA1 TIMM50 TIMP3 TJAP1 TJP1 TJP2 TJP3 TKT TLE3 TLN1 TLN2 TM4SF1 TM9SF2 TM9SF3 TM9SF4 TMED10 TMED2 TMED4 TMED7 TMED9 TMEM109 TMEM33 TMPO TMX1 TNC TNFAIP2 TNN TNPO1 TNRC18 TNS1 TNS3 TNXB TOLLIP TOM1 TOMM20 TOMM70 TOP1 TOP2B TOR1A TOR1AIP1 TOR3A TP53BP1 TPI1 TPM1 TPM3 TPM4 TPP1 TPR TRA2B TRADD TRAF2 TRAF7 TRAFD1 TRAP1 TRAPPC10 TRAPPC2B TRAPPC8 TRERF1 TRIM21 TRIM22 TRIM25 TRIM26 TRIM27 TRIM28 TRIM29 TRIM3 TRIM32 TRIM38 TRIM41 TRIO TRIOBP TRIP11 TRIP12 TRIP6 TRIR TRMT112 TRMT1L TRNT1 TRPS1 TSGA10IP TSLIG3A TSLIG3B TSNAX TTC3 TTLL12 TTR TUBA1C TUBA4A TUBA8 TUBB TUBB2A TUBB3 TUBB4B TUBB6 TUBGCP3 TUFM TUFT1 TWF1 TWF2 TXLNA TXN TXNDC12 TXNDC5 TXNL1 TYMP TYSND1 U2AF1 U2AF2 U2SURP UACA UBA1 UBA6 UBAP2L UBE2L6 UBE3A UBP1 UBR4 UBTF UCHL3 UFL1 UGDH UGGT1 UGP2 UNC45A UPF1 UQCRC1 UQCRC2 URB2 USO1 USP16 USP24 USP5 USP7 USP9X UTP14A UTRN VAMP2 VANGL1 VAPA VARS1 VASP VAT1 VBP1 VCAN VCL VCP VDAC1 VDAC2 VDAC3 VEZF1 VIM VPS11 VPS13C VPS16 VPS18 VPS29 VPS33A VPS35 VPS39 VPS51 VSIG4 VTN VWA8 VWF WARS1 WASF2 WASHC5 WBP11 WDR1 WDR11 WDR18 WDR26 WDR46 WDR5 WDR55 WDR82 WIZ WRNIP1 XAB2 XIRP2 XPO1 XPO7 XRCC5 XRCC6 XRN1 XRN2 YARS2 YBX1 YLPM1 YTHDC1 YWHAB YWHAE YWHAG YWHAH YWHAQ YWHAZ ZBTB1 ZC3H14 ZC3H18 ZC3H4 ZC3HAV1 ZMPSTE24 ZMYM3 ZMYND8 ZNF112 ZNF207 ZNF281 ZNF326 ZNF574 ZNF579 ZNF609 ZNF638 ZSWIM1 ZZEF1

Column: 41467_2018_4619_MOESM8_ESM.xlsx-specificity_POLR2A-Gene_Name
Caption: termination and mRNA processing35. We identified 1442 proteins across all multiplexed samples (Supplementary Data **6**)  Supplementary Data Set 6
Genes (1436): A2M AARS1 ABCE1 ABCF1 ACIN1 ACLY ACP1 ACTL6A ACTN1 ACTN4 ACTR2 ACTR3 ADAR ADNP AFF1 AFF4 AGR2 AHCY AHNAK AHSA1 AIP AKAP17A AKAP8 AKAP8L ALB ALDH16A1 ALDH18A1 ALDOA ALKBH5 ALYREF ANKRD11 ANKRD12 ANP32A ANP32B ANXA11 ANXA2 ANXA4 ANXA5 ANXA6 ANXA7 AP1B1 AP1G1 AP1S1 AP2A1 AP2B1 AP2M1 AP2S1 AP3D1 APEX1 API5 APTX ARCN1 ARF4 ARF5 ARG1 ARGLU1 ARL6IP4 ARMC5 ARPC1B ARPC2 ARPC3 ARPC4 ARPP19 ASH2L ATP1A1 ATP6V1G1 ATXN2L AZGP1 BAG3 BAG5 BANF1 BAZ1A BAZ1B BCAS2 BCLAF1 BICDL2 BID BLMH BMS1 BOK BOLA2 BRD2 BRD3 BRD4 BRIX1 BRPF1 BRWD1 BTF3 BUB3 BUD13 BUD31 BZW1 C11orf98 C19orf53 C1QC C1R C1orf35 C3 C4A C8orf33 C9orf78 CA2 CAAP1 CACTIN CADPS2 CAND1 CAP1 CAPN1 CAPRIN1 CAPZA1 CAPZB CARM1 CASP14 CAT CBLL1 CBX1 CBX3 CBX4 CBX5 CCAR1 CCAR2 CCDC12 CCDC124 CCDC30 CCDC47 CCDC6 CCDC61 CCDC86 CCNA2 CCNH CCNK CCNL1 CCNT1 CCNT2 CCT2 CCT3 CCT4 CCT5 CCT6A CCT7 CD2BP2 CD5L CDC37 CDC40 CDC42 CDC5L CDC73 CDK1 CDK11B CDK12 CDK13 CDK2 CDK4 CDK7 CDK9 CDKN1B CDKN2AIP CDSN CELF1 CENPB CETN2 CFAP20 CFDP1 CFL1 CGGBP1 CGN CHCHD3 CHD1 CHD2 CHD4 CHERP CHLSN CHMP1A CHMP1B CHMP2A CHMP3 CHTOP CIRBP CIRSR CIT CKAP4 CLASRP CLIC1 CLIC3 CLIP1 CLK1 CLK2 CLK3 CLK4 CLP1 CLTA CLTC CMAS CMBL CMTR1 CNN2 CNOT1 CNOT12 COIL COPA COPB1 COPB2 COPE COPG1 COPG2 CORO1B CPNE3 CPSF1 CPSF2 CPSF3 CPSF4 CPSF6 CPSF7 CRABP2 CRIP2 CRKL CRNKL1 CROCC2 CRYBG1 CSDE1 CSE1L CSK CSNK1A1 CSNK2B CSRP1 CSTA CSTF1 CSTF2 CSTF2T CSTF3 CTCF CTDP1 CTNNA1 CTNNBL1 CTR9 CTSD CTSG CTTN CWC15 CWC22 CWF19L1 CXXC1 DAP DARS1 DAZAP1 DBNL DBR1 DCAF7 DCD DCPH1 DDB1 DDOST DDX1 DDX17 DDX18 DDX21 DDX23 DDX27 DDX39A DDX39B DDX3X DDX41 DDX42 DDX46 DDX47 DDX5 DDX50 DDX54 DDX59 DDX6 DEK DGCR6L DGCR8 DHX15 DHX16 DHX29 DHX36 DHX38 DHX40 DHX8 DHX9 DIDO1 DIS3 DKC1 DNAAF10 DNAAF5 DNAJA1 DNAJA2 DNAJA3 DNAJB1 DNAJC8 DNAJC9 DNM2 DNMT1 DNTTIP1 DRG1 DROSHA DSC1 DSC3 DSG1 DSP DSTN DUT DXO DYNC1H1 DYNC1I2 DYNLL1 EAF1 EBNA1BP2 EDC4 EDF1 EEA1 EEF1A2 EEF1D EEF1G EEF2 EFTUD2 EHMT2 EIF2AK2 EIF2S1 EIF2S2 EIF2S3 EIF3A EIF3B EIF3D EIF3E EIF3G EIF3H EIF3I EIF3L EIF4A1 EIF4A3 EIF4B EIF4E EIF4E2 EIF4G1 EIF4G2 EIF4H EIF5 EIF5A EIF5B ELAC2 ELAVL1 ELL ELOA ELOB ELOC ENAM ENO1 ENTR1 EP400 EPB41L5 EPM2AIP1 EPPK1 EPRS1 EPS15L1 ERCC2 ERCC3 ERCC6 ERH ESD ESRP1 ESRP2 ESS2 ESYT1 EVPL EWSR1 EXOSC10 EXOSC2 EXOSC5 EXOSC7 EXOSC8 EZR F2 FAM120A FAM50A FAM76A FAM76B FARSA FASN FAU FBL FBP1 FBRS FBXO22 FEN1 FIP1L1 FKBP15 FKBP3 FKBP4 FKBP5 FLG FLG2 FLNA FLNB FLOT2 FMR1 FNBP4 FOXA1 FOXK1 FSBP FTH1 FTSJ3 FUBP1 FUBP3 FUS FXR1 FYTTD1 G3BP1 G3BP2 G6PD GAK GALK1 GALNT5 GAPDH GAR1 GCN1 GDI2 GEMIN4 GIGYF2 GIPC1 GLO1 GLYR1 GMFB GMPS GNL3 GOLGB1 GPATCH8 GPKOW GPN3 GPS2 GRB2 GRWD1 GSN GTF2B GTF2E1 GTF2E2 GTF2F1 GTF2F2 GTF2H1 GTF2I GTF3C1 GTF3C4 GTPBP4 H1-0 H1-10 H1-2 H1-3 H1-4 H1-5 H2AX H2BC26 H3-3A H4C1 HAL HAT1 HCFC1 HDAC1 HDAC2 HDAC3 HDGF HDGFL2 HDLBP HEATR6 HEXIM1 HIRIP3 HK1 HLTF HMCES HMGA1 HMGB1 HMGB2 HMGB3 HMGN1 HMGN2 HMGN3 HNRNPA0 HNRNPA1 HNRNPA2B1 HNRNPA3 HNRNPAB HNRNPC HNRNPD HNRNPDL HNRNPF HNRNPH1 HNRNPH2 HNRNPH3 HNRNPK HNRNPL HNRNPLL HNRNPM HNRNPR HNRNPU HNRNPUL1 HNRNPUL2 HP1BP3 HPX HRG HRNR HSP90AA1 HSP90AB1 HSPA1B HSPA4 HSPA5 HSPA8 HSPA9 HSPB1 HSPH1 HTATSF1 IARS1 ICE1 IGFALS IGLL5 IK ILF2 ILF3 ILKAP IMMT IMP4 INF2 ING1 INTS1 INTS12 INTS13 INTS14 INTS2 INTS3 INTS4 INTS6 INTS8 INTS9 IPO5 IQGAP1 IRF2BP1 IRF2BP2 IRS1 ISG20L2 ISY1 ITIH3 ITPRID2 IWS1 JUP KARS1 KAT7 KDM1A KDM2A KHDRBS1 KHNYN KHSRP KIAA1328 KIDINS220 KIF22 KIF4A KIN KLHL4 KMT2D KMT2E KNOP1 KPNA2 KPRP KRT1 KRT10 KRT14 KRT16 KRT17 KRT18 KRT19 KRT2 KRT5 KRT6A KRT6B KRT7 KRT77 KRT78 KRT79 KRT8 KRT80 KRT9 LAGE3 LARP1 LARP4 LARP7 LASP1 LDHA LENG8 LENG9 LEO1 LGALS1 LGALS3 LGALS7 LIG3 LMNA LMNB1 LMNB2 LPCAT1 LRRC59 LSM14B LSM2 LSM3 LSM4 LSM6 LSM8 LTF LUC7L LUC7L2 LUC7L3 LYAR LYPLA2 LYZ MACROH2A1 MACROH2A2 MAGED2 MAP4 MAPK1 MAPK8IP3 MAPRE1 MATR3 MBD1 MBD3 MCM10 MCM2 MCM3 MCM4 MCM5 MCM6 MCM7 MCMBP MCTS1 MEAF6 MECP2 MED1 MED10 MED12 MED14 MED15 MED17 MED20 MED21 MED22 MED23 MED24 MED25 MED26 MED29 MED30 MED4 MED6 MED8 MEPCE METAP1 METTL14 METTL3 MFAP1 MKI67 MLLT1 MLLT3 MLPH MNAT1 MOCS3 MORC2 MORF4L1 MOV10 MPG MPHOSPH8 MPO MRE11 MRTO4 MSH2 MSH6 MSL1 MTA2 MTDH MTHFD1 MTREX MYEF2 MYH14 MYH9 MYL6 MYOF NAA15 NABP2 NACC1 NAP1L1 NAT10 NCBP1 NCBP2 NCCRP1 NCKAP5 NCOA3 NCOA5 NCOR1 NCOR2 NEDD8 NELFA NELFB NELFCD NELFE NFATC2IP NFIC NHERF1 NHERF2 NIFK NIPBL NKAP NKRF NKTR NMD3 NME1 NOC2L NOL11 NOLC1 NONO NOP16 NOP2 NOP56 NOP58 NOP9 NOSIP NPLOC4 NPM1 NQO1 NR2F2 NRDE2 NRF1 NSMCE1 NSMCE3 NSMCE4A NSRP1 NSUN2 NUCKS1 NUCLEOLIN NUDCD1 NUDT16L1 NUDT21 NUMA1 NUP210 NUP93 NXF1 OGFR OGT OSTF1 P4HB PA2G4 PABPC1 PABPC4 PABPN1 PAF1 PALLD PAPSS1 PAPSS2 PARK7 PARP1 PARP2 PATZ1 PAWR PAXBP1 PBRM1 PCBP1 PCBP2 PCDHB16 PCF11 PCIF1 PCMT1 PCNA PCNP PCYT1A PDAP1 PDCD11 PDCD5 PDCD6 PDIA4 PDLIM7 PDRG1 PDS5A PDS5B PDXK PELO PES1 PFDN2 PFDN4 PFN1 PFN2 PGAM5 PGK1 PHAX PHB1 PHC3 PHF2 PHF3 PHF5A PHF8 PHPT1 PHRF1 PIN1 PKHD1L1 PKM PKP3 PLA2R1 PLEC PLRG1 PMM2 PNISR PNKP PNN PNO1 POF1B POGK POLDIP3 POLE3 POLQ POLR1E POLR2A POLR2B POLR2C POLR2D POLR2E POLR2F POLR2G POLR2H POLR2I POLR2K POLR2L POLR2M POLR3C POLR3E POP4 POP7 PPAN PPHLN1 PPIA PPIG PPIH PPIL1 PPIL2 PPIL4 PPL PPM1G PPP1CA PPP1CC PPP1R10 PPP1R12A PPP1R8 PPP2R1A PPP4C PPWD1 PQBP1 PRC1 PRCC PRDX1 PRDX2 PRDX6 PREX1 PRKACA PRKCD PRKCI PRKDC PRMT1 PRMT6 PRP4K PRPF19 PRPF3 PRPF31 PRPF38A PRPF38B PRPF4 PRPF40A PRPF40B PRPF6 PRPF8 PRRC2A PSIP1 PSMA1 PSMA2 PSMA3 PSMA4 PSMA5 PSMA6 PSMA7 PSMB3 PSMB4 PSMB5 PSMC1 PSMC2 PSMC3 PSMC5 PSMD10 PSMD12 PSMD13 PSMD2 PSMD3 PSMD5 PSMD6 PSMD9 PSME1 PSME3 PSME3IP1 PSMG1 PSPC1 PTBP1 PTBP2 PTBP3 PTGES3 PTK6 PTMA PTPA PUF60 PUS1 PUS7 PWP2 PXN QKI RAB10 RAB1A RAB21 RAB5C RABEP1 RABGAP1 RACGAP1 RACK1 RAD21 RAD23B RAD50 RAE1 RALY RAMAC RAN RANBP1 RARS1 RASA1 RAVER1 RBBP4 RBBP5 RBBP6 RBBP7 RBM10 RBM12 RBM12B RBM14 RBM15 RBM15B RBM17 RBM22 RBM23 RBM25 RBM26 RBM27 RBM28 RBM3 RBM33 RBM39 RBM4 RBM42 RBM45 RBM47 RBM4B RBM5 RBM6 RBM7 RBM8A RBMX RBMX2 RBMXL1 RBPMS RCC1 RCC2 RCOR1 RDX RECQL RECQL5 REXO1 RFC5 RIF1 RIMS2 RING1 RNF2 RNF20 RNF40 RNGTT RNH1 RNMT RNPS1 RPA1 RPA2 RPAP2 RPAP3 RPF2 RPL10 RPL10A RPL11 RPL12 RPL13 RPL13A RPL14 RPL15 RPL17 RPL18 RPL18A RPL19 RPL21 RPL22 RPL23 RPL23A RPL24 RPL26 RPL26L1 RPL27 RPL27A RPL28 RPL29 RPL3 RPL30 RPL31 RPL32 RPL34 RPL35 RPL35A RPL36 RPL36A RPL36AL RPL37 RPL37A RPL38 RPL4 RPL5 RPL6 RPL7 RPL7A RPL7L1 RPL8 RPL9 RPLP0 RPLP1 RPN1 RPN2 RPRD1A RPRD1B RPRD2 RPS10 RPS11 RPS12 RPS13 RPS14 RPS15 RPS15A RPS16 RPS17 RPS18 RPS19 RPS2 RPS20 RPS21 RPS23 RPS24 RPS25 RPS26 RPS27 RPS27A RPS28 RPS3 RPS3A RPS4X RPS5 RPS6 RPS7 RPS8 RPS9 RPSA RRBP1 RRP1 RRP12 RRP15 RRP9 RRS1 RSBN1 RSBN1L RSL1D1 RSL24D1 RSRC1 RSRC2 RTCB RTF1 RTF2 RTRAF RUVBL1 RUVBL2 RXRA S100A10 S100A11 S100A13 S100A16 S100A6 S100A7 S100A8 S100A9 S100P SACK1B SAE1 SAFB SAFB2 SAMD1 SAP18 SAP30BP SARNP SART1 SART3 SBDS SBSN SCAF1 SCAF11 SCAF4 SCAF8 SCAI SCRIB SDAD1 SDE2 SEC23A SEC23B SEC31A SEC63 SEPHS1 SERBP1 SERF2 SERPINA12 SERPINB12 SERPINB3 SERPINB4 SERPINF2 SET SETD1A SETD1B SETD2 SETD5 SETX SF1 SF3A1 SF3A2 SF3A3 SF3B1 SF3B2 SF3B3 SF3B4 SF3B5 SF3B6 SFPQ SFSWAP SGF29 SH3BGRL SHROOM3 SIN3A SKIC8 SKP1 SLC25A40 SLC46A2 SLC4A1AP SLC7A2 SLTM SLU7 SMARCA4 SMARCA5 SMARCC2 SMARCD2 SMARCE1 SMC1A SMC2 SMC3 SMC4 SMC5 SMC6 SMN1 SMNDC1 SMTN SMU1 SND1 SNIP1 SNRNP200 SNRNP27 SNRNP35 SNRNP40 SNRNP70 SNRPA SNRPA1 SNRPB SNRPB2 SNRPC SNRPD1 SNRPD2 SNRPD3 SNRPE SNRPF SNU13 SNW1 SNX3 SON SORD SP3 SPECC1 SPEN SPIN1 SPOUT1 SPR SPTAN1 SPTY2D1 SRBD1 SREK1 SREK1IP1 SRP14 SRP68 SRP72 SRPK2 SRRM1 SRRM2 SRRT SRSF1 SRSF10 SRSF11 SRSF2 SRSF3 SRSF4 SRSF5 SRSF6 SRSF7 SRSF8 SRSF9 SS18 SSB SSR3 SSR4 SSRP1 SSU72 STARD10 STAT3 STAU1 STEEP1 STIP1 STOML2 STRBP STT3A SUB1 SUGP1 SUGP2 SUMO1 SUMO2 SUMO4 SUPT16H SUPT4H1 SUPT5H SUPT6H SYF2 SYMPK SYNCRIP TADA3 TAF1 TAF15 TAF2 TAF3 TAF4 TAF6 TAF6L TAF7 TAGLN2 TALDO1 TARDBP TARS1 TASOR TASOR2 TAX1BP1 TBC1D5 TBCA TBCB TBL1X TBL1XR1 TBL2 TBL3 TCEA1 TCEA2 TCEA3 TCEAL4 TCERG1 TCOF1 TERF2 TERF2IP TFIP11 TFRC TGM3 THOC2 THOC5 THRAP3 THUMPD1 TIA1 TIAL1 TJP1 TKT TLK1 TLK2 TLN1 TMA16 TMPO TNPO1 TNPO2 TNPO3 TOMM34 TONSL TOP1 TOP2A TOP2B TOX4 TP53BP1 TPI1 TPM3 TPM4 TPR TRA2A TRA2B TRAP1 TRIM24 TRIM28 TRIM33 TRIP6 TRIR TRMT1 TRMT112 TRPA1 TRRAP TSEN34 TSGA13 TSLIG3A TSLIG3B TSPYL1 TUBB TUBB3 TUBB4B TXLNG TXN U2AF1 U2AF2 U2SURP UBA1 UBAP2L UBE2D3 UBE2I UBE2M UBE2N UBR5 UBTF UGDH UHRF1 UIMC1 UNC45A UPF1 URI1 USO1 USP39 USP5 USP7 UTP18 UTP3 UXT VANGL1 VASP VBP1 VCP VEZF1 VIRMA VPS29 VRK1 WAC WBP11 WDR1 WDR18 WDR3 WDR33 WDR5 WDR55 WDR70 WDR82 WRNIP1 WTAP XAB2 XIAP XPO1 XPO5 XPOT XRCC1 XRCC5 XRCC6 XRN2 YBX1 YLPM1 YTHDC1 YWHAB YWHAE YWHAG YWHAH YWHAQ YWHAZ YY1 ZBTB1 ZBTB35 ZBTB7A ZC3H11A ZC3H13 ZC3H14 ZC3H18 ZC3H4 ZC3H6 ZC3H8 ZCCHC8 ZFP90 ZFR ZGPAT ZMAT2 ZMYM2 ZMYND11 ZMYND8 ZNF185 ZNF207 ZNF217 ZNF22 ZNF268 ZNF274 ZNF3 ZNF316 ZNF318 ZNF326 ZNF460 ZNF468 ZNF512B ZNF561 ZNF609 ZNF627 ZNF638 ZNF687 ZNF703 ZNF768 ZSWIM8
